Gene lists read by software from the paper's tables and supplementary files (Rummagene). Names were converted to human gene symbols, whatever the organism studied; row order is not kept.

Genes (6): C5, C2, C6, C3, F2, C4A
Column: pharmaceutics-12-00137.nxml--Formulations
Caption: detected in the blood after 48 h. The calculated pharmacokinetic parameters are shown in **Table 7**  Pharmacokinetics parameters of different formulations of nilotinib in rabbits (mean ± standard deviation, n = 2 or 3)TasignaF1F2C1C2C3C4C5C6

Paper: PMC7076507
